Paper: PMC9405310
Source: Rummagene, which extracts columns of genes from supplementary tables. Genes are given as human symbols even where the study used another organism, and not in the table's order.

Column: antioxidants-11-01508.nxml--Antibody
Caption: GAPDH or vinculin as an internal control. The primary antibody information was summarized in **Table 1**  Antibody informationADH1CYP2E1ALDH2p-ERK1/2ERK1/2p-AKTAKTp-AMPKAMPKNrf2Keap1SOD1CATACCCPT1AFASHSLGAPDHVinculin
Genes (10): ADH1A AKT1 ALDH2 CAT CPT1A CYP2E1 FAS GAPDH LIPE SOD1
